Paper: PMC9729295
Gene lists read by software from the paper's tables and supplementary files (Rummagene). Names were converted to human gene symbols, whatever the organism studied; row order is not kept.

Column: 41467_2022_35065_MOESM7_ESM.xlsx-proteinGroups-Gene_names
Caption: microtubules, stabilizing them and interfering with the polymerization/depolymerization equilibrium that allows their extension and dynamics26,**3**  Supplementary data 3
Genes (540): MAP4 FLNA LDHA MANF DCD RPL15 NPM1 RPL22 SERPINB12 LGALS7 YBX3 KPLCE STOML2 PRDX1 KHDRBS1 DCTN1 CLTC DSC1 SCRN1 FLNB KRT1 RAD23B TPR SRSF11 PPA1 RNH1 MARCKSL1 TPM2 TFG AHNAK EVPL GSTP1 CAPZB SRSF3 DENR CHCHD3 ACTG1 ERP29 RANBP1 CAPRIN1 ANXA6 C3 VDAC1 TMEM245 RPL7 HNRNPM KRT80 CAST AIMP1 EIF3A EPPK1 SNRPD3 HSP90AA1 RPL4 DSC3 YWHAQ CALML5 RPL29 DBN1 ELOC CKAP4 EIF4A1 GYG1 KPRP DNAJB1 LTF CANX PUF60 BOLA2 LGALS1 CPSF6 RPL27 MCCC1 MARCKS CHD9 CCT5 RPL7A SPRR1B DUT YWHAE ANXA4 ALB PRDX5 SLC3A2 LCN2 MYH14 CTTN TRIM75 CFL1 PTGES3 CAPN1 RUVBL2 CSRP1 GLUL UBAP2 TLN1 STRAP C1QBP FASN NAP1L1 TACC2 SRP9 CCDC50 HNRNPA2B1 VIM RBBP7 APOD PARK7 TXN YWHAZ RPS6 APOC3 ACTB FGB HSPB1 IL36G PALM2AKAP2 DNAJC8 MYL6 ALDOA PSMD4 BAG2 FHL3 PRDX2 CAP1 SF3B4 SERPINB5 HNRNPD RPL3 ACP1 RPL30 SPANXB1 PFDN6 SERPINB8 EIF3F LSM12 ACTN4 RPLP1 KRT6C LASP1 VTA1 CCDC6 B2M PPP1CA NONO PKP1 PDLIM5 PSPC1 ERRFI1 H1-0 C11orf98 RPS14 HNRNPA3 GSDMA LUC7L WDR1 RCN1 COX7A2 HBZ RBBP4 RAN TARDBP CCT4 S100A11 S100A13 EIF4B KRT77 NFAT5 KAZN ARHGDIA RPL32 MDH2 EEF2 CSTA TRIM29 LIMA1 VCP NAP1L4 HSP90AB1 SRSF7 ACIN1 CCT8 CALR TMPO RPL24 PRDX3 PSMA5 ENO1 SARNP MSN LGALS3BP TUBA1C RPSA RPS8 ALDH9A1 BUB3 FLG ZYX RPL5 CLIC1 FAM107B PCNP MAPK1IP1L KRT23 PSMC1 HEXIM1 NEU2 SYNCRIP KRT16 TPD52 SBSN HSD17B4 EDF1 TGM3 SPTBN1 TBCA RPL14 CAVIN2 PSMD9 RPS19 CFL2 MYH9 P4HB ERH ALYREF GRN PXN EIF6 DYNC1I2 PSMA3 CTSA HRNR PCBP1 CCN1 BASP1 FKBP4 CIRBP NACA BAG3 STMN1 PDIA6 CLIP1 CDC42BPB CIZ1 BCLAF1 CRK ANXA5 TRA2B KRT6A CEP85 TPT1 ATXN2L ATP5F1B GOLGA2 PFDN4 ARPC3 IQGAP1 RARS2 EEA1 ANP32E EIF5B KTN1 KRT14 TAF15 RPS21 HNRNPL ATP6V1A MIF ACTN1 RBM3 IDE PPIA SOD1 CCT2 JPT1 RTN4 SQSTM1 EEF1G PRPF19 S100P EZR U2AF2 EXOC3 PPP1R11 ZNF207 SERBP1 YWHAG EIF3G TAGLN2 TGM2 ERP44 TCP1 CBX3 NAA10 CHI3L2 CRKL RPL19 LMNA DCTN2 LGALS3 ARHGDIB EIF3I IVL SERPINB4 TBCB RPL23A DPYSL2 ARGFX HSPA5 SPRR2G RPL36 MTPN FLNC GGCT RPL17 CDSN SFN ANXA3 VCL CLTA SAP30BP STMN2 ATP6V1B2 DYNC1H1 CALML3 AZGP1 LDHB PLEC CLU RPL31 NASP HNRNPH1 PHLDB2 CCDC124 KRT10 TACC3 PFDN1 H1-10 DLST ATP5F1A PSMD2 HINT1 PAWR LUC7L2 NUDC PEBP1 RPL8 FILIP1L TPM3 KRT4 KRT19 HMGA1 MAP1B KRT9 TPD52L2 TLK2 EML4 RCN2 CLTB KRT2 YBX1 RPS2 S100A9 THBS1 FABP5 HSPA8 CASP14 H1-5 PGAM1 DDAH1 NHERF1 IMPDH2 CAVIN1 PFDN2 PSMA7 PDCD6IP RPS12 FHL2 CALU HNRNPA0 HSPA4 TREX2 SFPQ LMNB1 SEC13 SSBP1 DDX1 DSTN NCCRP1 CPPED1 TUBB SRRM2 COX5B HNRNPH3 HYOU1 PHB2 SPRR2A FLG2 RPS11 PRRC2C PLS3 SLC25A5 PKM LSM5 GLO1 HNRNPK HNRNPU NUDT5 PSME1 HSP90B1 H4C1 RRBP1 ATXN2 HAL PPP1R12A KRT5 LRRFIP1 DSG1 KRT7 GSN HSPD1 PRKCSH HDGF ALDOC RPS3 GAPDH KRT17 EEF1B2 HMGB2 MAP3K7 COPZ1 ZNF185 CAPG HSPE1 PSMA1 PSMC5 PSMA6 MVP CSTB HSPA9 TALDO1 SH3BGRL3 RNPS1 THRAP3 RPL13 LUZP1 TGM1 NSFL1C FUS LAMP1 CDV3 CNN3 PSMC3 ELOB HNRNPDL KLK10 FKBP1A PSMB6 EIF3J OGT TUFM RACK1 SNRPD1 ALOX12B RPL27A POF1B RBM8A PRDX6 S100A4 PLIN3 SRSF1 MAP1A DSP NUCLEOLIN SUB1 KHSRP OTUB1 HMOX1 TCOF1 WDCP S100A8 TKT GDI2 TXNDC5 HNRNPF JUP PNP WDR77 A2ML1 YWHAB HNRNPH2 RPLP2 KRT8 EWSR1 S100A14 KRT18 PDLIM1 STIP1 NAMPT TXNDC17 TBL1XR1 NPM3 SNRNP70 SNRPF RHOBTB3 TYMP RBM14 PTMA PAFAH1B1 PDIA3 SERPINB3 EIF4H SPRR1A RPL36AL H1-2 CTSB KRT78 HNRNPAB TUBA1B CDC37 CTSD CHMP4B TPI1 EEF1D PABPN1 RPL12 PFN1 RAB7A TPM4 ANXA1 SPTAN1 PPL VDAC2 RPL18 TXNDC12 CAV1 PCMT1 CORO1C RPL28 PTMS

Column: 41467_2022_35065_MOESM7_ESM.xlsx-proteinGroups-Gene_name
Caption: microtubules, stabilizing them and interfering with the polymerization/depolymerization equilibrium that allows their extension and dynamics26,**3**  Supplementary data 3
Genes (588): LGALS1 IVL NAMPT ATP6V1G1 CCDC6 TARDBP PFDN6 PSPC1 TBCB SPRR1A PKP1 CRK STMN2 ARPC3 TPR BASP1 FKBP1A RPS21 HEXIM1 RPL27 LGALS3BP CALML5 FUS ERP44 CTSA KRT10 LAMP1 PCMT1 COPZ1 KRT2 CKAP4 HAL HNRNPM ACTN1 GRN TUBB4B ANXA3 SEC13 TXN SNRPF RHOBTB3 TBCA MVP DNAJC8 PUF60 TPD52 MANF GDI2 THRAP3 ATXN2 VCP EXOC3 PABPC1 DDX3Y RPL7A YBX1 KRT17 PPL DSC3 NHERF1 RPS6 PSMD9 GLO1 KRT9 PAWR EIF3G CBR1 DBN1 PGRMC1 PXN EIF3A S100P RPS19 SRSF7 SNRNP70 TAF15 KPLCE SFPQ CLTA JPT1 TLK2 RPL31 DSTN PARK7 CALU SPANXB1 SUB1 DDX39A SARNP STOML2 CNN3 RBMX EWSR1 CDC37 LSM5 RPS12 PRKCSH CRKL ERRFI1 KRT5 HNRNPK CPSF6 CHD9 RPS2 SLC25A5 ANP32E S100A13 PSMA7 IMPDH2 ANXA1 SYNCRIP ALDOC GYG1 SERPINB5 S100A11 IL36G TACC3 CIRBP CAST PFDN2 CDC42BPB PTGES3 TYMP YWHAG ATP6V1A HNRNPF PRPF19 TXNDC12 EIF3F RPS11 DLST MARCKSL1 CDSN DSG1 TRA2B PCBP1 PFN1 H2AX NCCRP1 CORO1C PDIA3 EEF1G YWHAE CLTB S100A14 KRT6C CLU RBBP7 ATP5F1A CLIP1 ERP29 EIF3I KRT14 APOC3 FLG2 HNRNPA0 PEBP1 KHDRBS1 OTUB1 RPL24 RANBP1 BCLAF1 ARHGDIB CAVIN2 PRRC2C ACTG1 LMNA DYNC1I2 PRDX2 DSP RPLP1 RACK1 MDH2 CAV1 EIF6 RPL32 LDHB SPRR1B TRIM29 RPS3 THBS1 ACIN1 HMGA1 GMFB MYL6 KRT77 CSTA ELOC RAB7A LUC7L RPL28 RPS8 RPL7 AHNAK PSMA6 CAPZA1 CHCHD3 KTN1 LGALS3 BOLA2 RNH1 MYH14 PALM2AKAP2 HSPA8 CFL1 PGK1 TUBB SERPINB3 LDHA IQGAP1 HMGB2 TCP1 H2BC13 HSP90AA1 IDE H4C1 RPL36AL SRSF1 RPL36 PPIA LRRFIP1 SERPINB4 PRDX1 RPL13 C1QBP SET GSTP1 TPD52L2 HNRNPH3 RBM8A NUCLEOLIN ANP32A MTPN NACA SRSF3 DENR KPRP PKM TCOF1 SPRR2E ALDOA RPL19 EML4 RPLP2 KRT1 BAG3 KRT80 CBX3 PDCD6IP PSMD4 LCE3A U2AF1 TUFM NUDT5 WDCP ARGFX MYL12A CCT6B SPRR2D TKT GAPDH H1-0 PNP WDR1 TFG S100A7 CCT5 CCT2 TPI1 RRBP1 CAPRIN1 HBZ RPS14 RPL23A ALDH9A1 YBX3 PRDX5 ELOB MIF CFL2 RTN4 C11orf98 KRT4 PDIA6 ACTB YWHAZ CSTB CPPED1 CHI3L2 EIF5A SF3B4 HSPD1 TBL1XR1 PPP1R11 TUBB2B PPP1R12A SPTBN1 LSM12 PPP2CA HNRNPAB MSN RPL4 HNRNPA3 ARF5 FLNC DYNC1H1 NPM1 LMNB1 HSPB1 HNRNPA1 TMPO NAP1L1 VDAC2 HNRNPH2 U2AF2 ANXA5 CLTC TUBA1B DNAJB1 LGALS7 SPRR2A CCN1 TXNDC17 DCTN2 SRRM2 UBAP2 HSPA4 FGB PLEC PPA1 PABPN1 EIF3J CTTN ACTA1 HYOU1 PSMC3 EVPL KRT7 TPM4 FILIP1L DDAH1 PDLIM5 SNRPD3 SRSF6 VIM ATP5F1B ALOX12B VTA1 LASP1 DDX1 KAZN HNRNPA2B1 KRT18 ZNF207 HSD17B4 RBM14 POF1B CSRP1 ARHGDIA PSMC1 OGT CALR TPT1 HNRNPL SERPINB12 FAM107B DDX5 SH3BGRL3 KRT19 KRT74 EIF4B ENO1 FHL2 FASN KLK10 VDAC1 SFN RPL14 TGM1 SRP9 PSMA5 CIZ1 RPL29 GSN FHL3 MAP4 DNAJB6 PDLIM1 EDF1 SPRR2G C4A AIMP1 S100A9 PTMS KRT23 CAPZB YWHAQ HSPA5 RPL3 SQSTM1 RAB5A APOD KHSRP FABP5 RPL5 DCTN1 TXNDC5 RPSA ZNF185 HSPA6 EPPK1 MAP1B P4HB PTMA C3 PSMB6 VCL FKBP4 FLG H1-2 RAN LCN2 STMN1 RPL12 DUT H1-5 GSDMA MAP1A RNPS1 RARS2 SCRN1 SUMO2 NFAT5 PHB2 S100A8 FLNB PPP1CA TAGLN2 RPL15 CLIC1 CANX MCCC1 BUB3 PSMD2 PCNP HSP90B1 CAPG NEU2 RCN2 KRT8 CTSD SAP30BP LTF NAA10 CHMP4B SBSN JUP RPL22 CASP14 COX5B EEF2 TRIM75 SLC3A2 SPTAN1 HSPE1 NPEPPS MARCKS SRSF2 HSPA9 EEA1 HNRNPU ACP1 EZR EIF4H S100A4 TREX2 ACTN4 ATXN2L TPM3 SERBP1 SSBP1 MYH9 HMGB1 TUBA1C HNRNPH1 ANXA4 HMOX1 DYNLL1 HSPA1B NSFL1C ALB DPYSL2 LIMA1 PHLDB2 ERH RPL18 PSMA1 PGAM1 A2ML1 YWHAB ATP6V1B2 TGM2 GOLGA2 KRT6A RPS27A CDV3 STIP1 PFDN4 H1-10 PSMC5 SERPINB8 TUBA1A RBM3 TGM3 EEF1B2 RBBP4 HDGF CAVIN1 RPL27A HNRNPC ZYX NUDC TMEM245 GGCT RPL8 B2M PRDX6 ANXA6 PAFAH1B1 WDR77 CCDC50 CCDC124 PLS3 ANXA2 RPL30 DCD CALML3 ALYREF SRSF11 TACC2 MAP3K7 CAPN1 TALDO1 LUZP1 CEP85 RCN1 HNRNPD EIF5B NASP PLIN3 NPM3 STRAP FLNA CTSB HRNR KRT16 HSP90AB1 PSME1 MAPK1IP1L HNRNPDL KRT78 EIF1 DSC1 HINT1 BAG2 CCT4 SOD1 RPL26 RPL17 EEF1D CCT8 PSMA3 PRDX3 TLN1 EIF4A1 EEF1A1 PFDN1 RUVBL2 TPM2 AZGP1 LUC7L2 NAP1L4 CAP1 RAD23B GLUL NONO SNRPD1 COX7A2

Column: 41467_2022_35065_MOESM6_ESM.xlsx-TUBA_proteinGroups-Gene_names
Caption: microtubules, stabilizing them and interfering with the polymerization/depolymerization equilibrium that allows their extension and dynamics**2**  Supplementary data 2
Genes (756): ALB TP53 TRIM21 TXNDC9 BUB3 RBM8A LGALS7 PPP1CC ARGLU1 PPIA ZNF317 C11orf98 CPNE1 ARHGAP29 KRT7 CIRBP RBM14 PDHB EIF6 NSFL1C RACK1 S100A4 ERP44 HINT1 STMN1 FKBP3 RPL18A RTRAF CSNK2B PCDH9 UTS2 PARK7 PSMC6 KTN1 DLAT PRDX5 PSMB6 RPL22 GSS ANXA6 MCM6 VCP RPL32 RPL23A KPLCE FHL2 EEF2 ARHGDIA RPL14 NCOA3 YWHAG JUP S100A6 SRRM2 GMFB CYP1B1 KPRP MATR3 DPYSL2 PDLIM5 S100A11 RPS9 NUDC ATP5F1A KGD4 LSM5 CAP1 TUBA1B GTF2F1 MYH9 PEBP1 TOLLIP CCT6A HSPH1 PSMD4 GLRX3 TPR RPL28 EEF1G TWF2 CHMP4B CHCHD3 FLG2 LMNB2 SRM TBCB UBXN1 MPST MAGEC1 DNAJA1 UQCRC2 ARL6IP4 S100A13 PPIH WDR1 LMNA SERPINB12 MAT2B PELO PDHA1 ZFP36L1 SARNP CLTB PHB2 PEPD CFL1 PYCR3 RNH1 TRA2B PCBP1 DYNC1LI1 CNN3 CFL2 PCBP3 QNG1 RPL27 SERPINH1 MCM7 PPM1F ACTN1 RPL13 FXR1 TMEM63A PURA DNAJA2 PKM KRT1 RPS15A THOC3 KRT14 BOLA2 LRP12 TMPO PA2G4 ACTB RPA2 YBX1 KARS1 RPL15 PFDN6 DYNLL2 RPS8 DSP PHB1 RPL3 PHLDA1 DSG1 NAMPT SNRNP70 SFN TWF1 TFG H1-2 CAPZA2 TIPRL RPS11 RPLP1 NACA TCOF1 RPS28 PRDX1 RPS27L SOD1 ZYX PAWR KLHL22 FKBP1A DLST KY MTPN RPL31 ARID1A DSTN RPA3 HSP90AA1 PPT1 S100A9 PTGES3 FIP1L1 ECHS1 NHERF2 SLC4A2 KRT35 PSAP EIF4G1 SDF2L1 KRT19 CCT8 KRT5 WDR77 CASP14 CHCHD4 CDC5L GOT2 ATXN7L3B DIAPH1 VDAC2 RRBP1 ELAVL1 CAPZB HSP90AB1 COX5B BTF3 TCP1 TXN CSTA KRT16 VTA1 EPS15L1 LGALS1 HNRNPU TUBB6 CSTB SNRPF TXLNA RPL36 GLO1 PFN1 TUFM RPSA HNRNPA0 IMPDH2 SPC24 RPS15 DDX1 PPP1R12A PXN SRSF2 VAMP3 ACTN4 FHL3 TGM2 TGM3 CHMP5 DSC1 TUBAL3 ARGFX ENO1 IMMT PFDN2 DYNLRB1 CSRP1 NUDT5 NOLC1 PDLIM1 FUS HNRNPK PSMC4 YWHAZ EIF4A3 CBX3 BCCIP PPP1CA RBM17 DDAH1 LDHA OSTF1 CCT5 FDPS SRSF9 HSPA5 BTF3L4 RPL34 PFDN4 MIF CSRP2 SKP1 ATXN2L ANXA5 RBBP9 CAPRIN1 SRSF3 RANBP1 SMARCE1 HNRNPAB RPL7A KRT80 DDX5 IMPA1 CCN2 TAGLN2 CTSD RCC2 EIF3G LRRFIP1 AK2 LMO7 TOMM22 EIF1AX TXNDC12 MCM4 TXNDC5 TRIM28 JPT1 PTMA RPL21 DCTN2 RPL18 PPP1CB RPS23 DNAJC9 UBAP2L CALU CALR RPS6 CPOX CORO1C RPL9 SRSF5 DNAJC8 SNRPD1 RPS12 KHDRBS1 KRT2 TXNDC17 SRP9 HNRNPH3 DCAF7 ANXA3 KRT18 CHORDC1 P4HB H1-10 NAP1L4 NONO VDAC1 NECAP2 YY1 PSMA5 HSPA9 SFPQ CCN1 PDCD6IP VASP TPM3 RNPS1 H1-0 LAMP2 CCDC6 SERBP1 HSPD1 TPD52L2 CYP11B1 RPL24 MLF2 PCDHB4 PDIA4 G3BP1 POLR2H PCMT1 LMNB1 MRPL49 YWHAH ATP5F1D NUP214 RPL38 ACTG1 GYG1 TARDBP PSMA4 SQSTM1 SEC13 HNRNPDL RPS3 NSD1 DMKN RBBP4 RPL29 DYNC1I2 RPS4X CEP170 CIAO1 YARS1 CANX YWHAQ PABPN1 ANXA1 DNAJB1 ERH MTHFD1 GSPT1 CLTC FILIP1L SF3B4 STMN2 RAD23B CSDE1 SREK1 MANF PPM1G ERRFI1 PRDX2 ACIN1 CAVIN1 PWP1 MDH2 SPANXB1 ECM1 NASP DYNLL1 FAU TPM4 IDE FLNC YBX3 RTCB LGMN ATXN2 ATP5PD KLC1 PPA1 ADRM1 MAP1B MAPRE2 RPS2 GAPDH GOT1 COPE THRAP3 PCNP CCDC124 ZNF207 SSB PGPEP1 CIMIP1 NAP1L1 ECHDC3 NHERF1 PDIA6 DCTN5 GRPEL1 ACP1 PRDX3 RCN2 MYL6 PEA15 CLIP1 ANXA7 SUGT1 SRSF1 RPL4 PAF1 RBX1 TKT SLC25A5 P4HA1 LGALS3BP FLNB LDHB SBSN EIF4H ALDH1B1 PTMS RUVBL1 HSPE1 RPL17 NCAPH PSMA7 STIP1 ZNF326 MSN B2M TGM1 RPL36A RPL36AL DAZAP1 AHNAK HCFC1 TIMP4 PSMB7 EIF3F CAPZA1 PSMA6 TUBB3 AHCY PRPF40A COL8A1 HNRNPM TALDO1 TUBB SPTAN1 TUBA4A PRPF4 EIF3I EWSR1 NDRG1 GRB2 PRRC2C HSPA8 NPC2 RPL5 FH PIP RPS14 MAP4 RPL7 SAFB ZNF185 PFDN1 RCN1 RPS7 UQCRC1 ALYREF NAA10 PUF60 HMGA1 PSMC2 PSMD10 RPLP2 RHOBTB3 CCDC137 ACADM RPL8 STAMBP ENO2 S100A7 STOML2 GART MCCC1 NANS DENR H4C1 IKBKG B4GALT3 CDA TPD52 EIF4B OTUB1 KRT17 TPM2 COTL1 CAD GRWD1 SH3BGRL3 CAT SDHA PRKAR2A PRKCSH FKBP4 RPS29 PCNA KHSRP SNW1 CACYBP KRT10 NPM1 HNRNPH2 SRSF7 CCT7 HSP90B1 KRT78 KRT85 MAP7D1 CAST TIMP2 BRD8 EEF1B2 U2AF2 ACAT1 RPS26 RPL19 BAG3 ERP29 GRN RPL12 SRRT HSPA4 EXOC3 VIM EIF5B CAPN2 PCBP2 BCLAF1 RPL11 NCCRP1 FLG CALML5 DLD PHF10 RPL27A UCHL3 KRT6A COX7A2 THBS1 RAN DCTN1 ALDOC PSMA3 RPL23 UBL5 LSM12 KRT6B TPT1 NUCLEOLIN NUCKS1 DARS1 NUP50 P3H1 PPP6C POLR2C UQCRB TPI1 PLEC SRSF10 SNRPD2 KRT77 CRKL AKAP8L BABAM1 AIMP1 BAG2 KRT8 STRAP BASP1 HS1BP3 PPP4C TOR1AIP2 HMGB2 FXR2 HNRNPD PFDN5 EIF3H INA C1QBP FLNA HYOU1 PRDX6 WDR86 ELOB ILF3 AHSA1 SAFB2 DNAJB11 PSPC1 OGT PSMC1 RBM39 ANP32A CAPG YWHAE NUP62 PDIA3 PSMC5 SMTN EEF1D MARCKSL1 CTTN RPS21 POF1B ADI1 PSMD14 ELOC CMPK1 EEA1 HDGF PDLIM7 TUBA1C AK6 VBP1 NUTF2 HNRNPH1 HSPB1 PBDC1 GMPS GGCT ARF4 DBN1 CRK NPM3 HNRNPA2B1 S100A8 PRPF19 PRMT1 FABP5 SRSF11 SSBP1 DNAJB6 HSPA12B CARHSP1 SNRPD3 IDH3A HNRNPA3 PURB PALM2AKAP2 RAE1 LUC7L CCT3 ANP32E KRT9 NEDD8 ATP5F1B PSMC3 SSR4 RPL6 SF1 HRNR PGK1 HNRNPL LUZP1 CDK1 TUBB8 MVP NUDT4 CLTA MARCKS CCT2 ARCN1 LIMA1 DUT TBCA HNRNPF RTN4 GSTP1 KRT3 RPS3A RPL30 SPRR2G RBBP7 CLIC1 CPSF6 RPS27 CCT6B DCD SLC25A3 CCT4 CDSN FUBP3 RPS24 MAPKAP1 AK1 LUC7L2 KRT6C SDF2 CTSB PSME2 SSU72 CUTA YTHDF2 WDR5 ACOT7 PAK2 LASP1 NUDCD2 LPXN ARG1 AZGP1 PLIN3 PSMD9 ALDOA SUCLG1 PRR14 YWHAB RUVBL2 SUB1 CAVIN2 CDC37

Column: 41467_2022_35065_MOESM6_ESM.xlsx-TUBA_proteinGroups-Gene_name
Caption: microtubules, stabilizing them and interfering with the polymerization/depolymerization equilibrium that allows their extension and dynamics**2**  Supplementary data 2
Genes (821): RPS23 SLC25A5 RPL6 PPM1F UBE2V2 RPL23 DAZAP1 CTSB HNRNPF PSMD4 IKBKG GAPDH RBM4B DCTN1 RPS27A GMPS CDA RBM17 ALDOC LSM12 RAB6B CHCHD4 P3H1 KRT2 TMEM63A SNRPD1 TUBB6 ECM1 TPM4 NUCLEOLIN DNAJB11 KTN1 RPS24 DCAF7 LMNA YWHAZ RPL9 DDX39A DHFR PSMD14 RPL31 RRBP1 PTGES3 EIF4H PRRC2C PPP1R12A RPL21 ZYX RPL11 TFG TBCA RPA2 CTTN TPD52 RPL27A PSMD9 ANP32A TGM1 PPP1CB ACTG1 TUFM YWHAH RBM14 EIF4G1 GNAT1 RPL10 HNRNPH3 RPL3 ARCN1 ERH AK2 PLEC YWHAG MAP4 TUBB PGAM2 U2AF2 TXN ERP44 SPANXC NASP ECHDC3 TRA2B PSME2 YY1 SOD1 DCTN2 EPS15L1 DYNLRB1 TPD52L2 S100A13 FXR1 PGPEP1 DARS1 PAF1 PKM TXLNA EIF6 TUBB3 SNRPD2 PA2G4 ATP5F1B BTF3L4 TPM3 BUB3 OGT CPSF6 AHNAK LUC7L CLTA STMN1 NUTF2 YBX3 TPM2 HSPE1 CCN1 DYNLL2 DIAPH1 VDAC2 PCNA CLIP1 SRM SRSF3 TIMP2 SPC24 PDIA4 SFPQ RPS8 LGMN FKBP4 DYNC1I2 RPL18A SNRPD3 ANXA5 AK6 PWP1 CEP170 PRMT1 NHERF2 PEBP1 VTA1 POLR2C GLRX3 RPL17 SREK1 HSP90AA1 RPS7 AKAP8L AIMP1 IMMT PRDX1 CDC37 ENO2 RPSA PSMD10 SRSF10 TIPRL RTN4 PARK7 KRT3 FLNC KIF5B HNRNPH1 BTF3 UCHL3 KRT85 ZFP36L1 PPM1G TUBB8 ACTB BCCIP MCCC1 GOT1 TAGLN2 NUDCD2 MTPN MYL6 SNRPF PSMC1 PSMA6 NEDD8 H2AC21 DCD ERRFI1 ZNF317 HSPA6 MYH9 SSBP1 TUBB4B PSMC3 HSPD1 ELOB FABP5 AK1 PRKAR2A RBM8A PRDX2 PPP1R2B HSPA4 PFDN5 RPS15 FDPS EEF1A1 RPL29 CHCHD3 CALR HSPB1 CAVIN1 RPL36AL NUDT5 EIF3I LSM5 PPP1CA ANXA7 KRT8 BAG2 KRT77 HSPA12B FXR2 S100A11 CAPZA2 KLHL22 YBX1 CCT3 CCT6B RBMS2 TUBA4A VCP CAVIN2 ATP5PD ILF3 GGCT QNG1 CYP11B1 CCT6A LGALS3BP TPT1 RNH1 CMPK1 KRT10 FAU PHB2 RBM39 SNW1 TUBA1C COX7A2 DNAJA2 CCT5 CPOX TXNDC17 KARS1 DMKN SPRR2E RBBP7 LRP12 CLIC1 MATR3 TUBA1B HNRNPL DLAT HYOU1 BRD8 SDF2 GYG1 HMGA1 PHB1 PXN SUB1 HNRNPDL MAP7D1 WDR86 SERPINB3 DNAJB6 RPL36 ACTN1 DNAJC8 DLD SPRR2G ERP29 SNRNP70 TCP1 VDAC1 TUBB2B DPYSL2 LUZP1 CASP14 MPST EEF2 ELAVL1 PPIA UBAP2L ERC1 IDE ECHS1 PEPD NHERF1 PYCR3 PDHA1 FILIP1L GRPEL1 ATXN2L RPL7A PCBP3 KHSRP MCM6 SPTAN1 NCOA3 UTS2 PPP1CC PPP4C FLNB MANF SH3BGRL3 DDX1 ALYREF TKT CACYBP RAD23B CLTC VIM UBE2N TBCB PSAP EIF5B MCM4 LMO7 RPL18 CFL1 ZNF185 PCDH9 RHOBTB3 RPS26 HNRNPC AHCY RPS2 BASP1 HNRNPA3 EWSR1 RPL19 B4GALT3 SRRT RBBP9 NCCRP1 GSTP1 RPL27 YTHDF2 KPRP DDX3X CUTA RPS4X CANX BABAM1 SRSF5 CCT8 PIP MTHFD1 H2BC13 RACK1 GOT2 FHL2 MARCKS SRRM2 MLF2 STAMBP SFN LDHB RPL13 KRT19 MRPL49 HNRNPM PALM2AKAP2 SPRR2B H4C1 GRN HNRNPA1 LIMA1 ARF4 AHSA1 CCT4 DDX5 HMGB2 CCN2 KRT17 ACTA1 PPP2R2A RING1 PRPF19 CHMP5 ENO1 SET PSMA7 SUGT1 CAPN2 ZNF326 HDGF CALU RPS27 NUP50 RPS21 KHDRBS1 PAWR SRSF6 CCT7 CAPZA1 KRT6C TRIM28 CRK RPLP0 ERLIN2 SRSF7 LMNB2 MAGEC1 WDR1 CAST EXOC3 PFN1 SERPINH1 KRT35 GLO1 CSNK2B PRPS1 PSMA5 P4HB PRPF40A CALML5 HNRNPA2B1 CSRP1 EIF1AX COPE SKP1 PFDN1 NANS POLR2H SQSTM1 PRR14 LGALS7 GART BOLA2 EIF4A1 NACA PGRMC1 INA ALB BCLAF1 KRT80 NUDT4 ANXA2 EEF1B2 SAFB2 ACP1 PDHB DUT UQCRC1 EIF1 ACAT1 PPT1 H1-4 RPL38 CCDC6 STK4 PSMC2 LDHA RPL7 ATP6V1G2 ADRM1 SRSF2 RPA3 LRRFIP1 PUF60 NAMPT GNB1 NPC2 MVP NPM3 COL8A1 RCN1 RPS11 SARNP TXNDC12 ELOC FHL3 RPS14 JUP CAPRIN1 RPL30 CRKL CDK1 FIP1L1 RPL5 GLUD2 S100A8 WDR5 ACOT7 HSPH1 RPL4 B2M HS1BP3 ANXA3 VAMP3 MAP2K2 NUP62 RPLP1 ATXN7L3B YARS1 DBN1 PSMA4 PCBP1 TPI1 ANXA1 P4HA1 PURA CAT TWF1 RTRAF TMPO LGALS1 MARCKSL1 ALDOA HSPA1B SPANXB1 FKBP3 HEXIM1 MSN FKBP1A YWHAE BAG3 TUBA1A PRDX6 ACTN4 KY RPL34 SRP9 RPL26 PTMA PCMT1 DSG1 NPM1 EIF3G KRT7 H1-2 ATP5F1D RUVBL2 RPS6 IDH3A RPL22 RPL24 CCT2 CLTB NAA10 SNRPB DNAJC9 TUBAL3 PDLIM5 G3BP1 TP53 RPS27L RPS12 S100A9 HMGB1 PTMS CIMIP1 C11orf98 PFDN2 SDF2L1 PSMC4 GMFB CNN3 SMARCE1 NUCKS1 KRT16 IMPDH2 POF1B NAP1L1 PAK2 ARG1 RNPS1 HRNR NUDC OTUB1 CIRBP CHMP4B YWHAQ HNRNPU NSFL1C FLG2 CPNE1 RPS29 AZGP1 U2AF1 RPL8 MAP1B CAP1 RPL23A SRSF9 RPS15A CSTB EIF4A3 PPIH TRIM21 PCDHB4 STRAP SERBP1 PSMB6 S100A6 SERPINB12 KRT5 UBXN1 CSDE1 PSMB7 ATXN2 CARHSP1 ARGFX DNAJB1 TCOF1 NUP214 DCTN5 DYNLL1 COX5B TOLLIP FLNA COTL1 RPL32 SAFB CAD PSMC5 DDX19A PFDN6 ARHGDIA PDCD6IP RUVBL1 KRT18 CDSN SRSF11 TARDBP RPL14 KRT6B EIF4B LASP1 RPS9 SLC25A3 VBP1 DDAH1 SDHA OSTF1 CAPG PELO HNRNPD RPL28 PPP2CA HNRNPK SRSF1 NOLC1 IMPA1 TOMM22 HNRNPAB PFDN4 TALDO1 MAPRE2 CTBP2 KPLCE HCFC1 CBX3 LMNB1 HINT1 KLC1 PDLIM1 RBMX ALDH1B1 RPLP2 CFL2 TXNDC9 ARID1A S100A7 SUCLG1 SUMO2 HNRNPA0 PSMC6 UQCRB MCM7 LUC7L2 VASP TGM3 ANP32E PCBP2 PEA15 PBDC1 MAT2B UQCRC2 HSPA8 EIF5A STIP1 GRB2 ARHGAP29 EEF1G DYNC1LI1 PABPN1 RAE1 THBS1 RBBP4 RPL36A MIF MAPKAP1 CHORDC1 PDIA6 HSP90AB1 ARL6IP4 YWHAB CCDC137 KRT9 PRPF4 KRT6A SMTN DNAJA1 KRT1 GTF2F1 TOR1AIP2 PPP6C LPXN DSTN CYP1B1 EEA1 MDH2 CDC5L ACIN1 CAPZB NCAPH PSPC1 PURB STMN2 DLST SEC13 HSPA5 DENR SBSN HSPA9 RCN2 HSP90B1 ACADM PRKCSH RPS28 HNRNPH2 CSTA CTSD SSB CORO1C EIF3F CSRP2 H1-0 NONO PRDX3 PLIN3 TGM2 RPL12 FUS RCC2 SLC4A2 RPL15 NECAP2 CCDC124 FLG KRT74 RBX1 PPA1 RAN KGD4 JPT1 ATP5F1A UBL5 H2AC14 ADI1 TXNDC5 LAMP2 H1-10 ZNF207 KRT78 GSPT1 THOC3 SYNCRIP SSU72 THRAP3 TWF2 PHF10 ARGLU1 SF3B4 FUBP3 RPS3 RPS3A STOML2 NDRG1 MYL12A ANXA6 FH C1QBP KRT14 SF1 RANBP1 CIAO1 GSS SSR4 PDIA3 YTHDF1 PSMA3 TPR GRWD1 EIF3H RBFOX2 NSD1 S100A4 PHLDA1 PCNP DSC1 WDR77 PRDX5 PGK1 PABPC1 PDLIM7 DSP EEF1D NAP1L4 RTCB TIMP4
